Paper: PMC7719803
Source: Rummagene, which extracts columns of genes from supplementary tables. Genes are given as human symbols even where the study used another organism, and not in the table's order.

Column: Table_3.xlsx-Differentially_expressed_genes-Supplementary_material_File_3_GSEA_gene_list
Caption: Click here for additional data file
Genes (1271): ABCC3, ABCC8, ABI3, ACAA2, ACAP3, ACSL6, ACTL6B, ACTN1, ADA2, ADAM11, ADAM22, ADCY5, ADCYAP1R1, ADD2, ADGRA1, ADGRB1, ADGRB3, ADGRE5, ADGRV1, ADM, AEBP1, AGAP2, AGTRAP, AIF1, ALDH5A1, ALDOC, ALOX5, ALOX5AP, AMER3, AMH, AMOTL2, AMPH, AMZ1, ANG, ANGPTL2, ANK1, ANKRD22, ANKRD24, ANO6, ANXA1, ANXA2, ANXA5, AP3B2, APBB1IP, APLN, APLNR, APOBEC3C, APOBR, APOL1, APOL4, AQP1, AQP5, AR, ARC, ARFGEF3, ARHGAP18, ARHGDIB, ARHGDIG, ARHGEF17, ARID5A, ARK2C, ARL4C, ARPC1B, ARPP21, ARSD, ASAP3, ASF1B, ASIC1, ASIC3, ASIC4, ASPHD1, ATCAY, ATF3, ATOH8, ATP1A3, ATP2B3, ATP6V1G2, ATP8A1, ATP8A2, B2M, B3GALT2, B3GNT7, B3GNT9, BASP1, BCAN, BCAT1, BCL7A, BEST3, BEX1, BEX2, BGN, BHLHE41, BID, BMP2, BRINP1, BRINP2, BRINP3, BRSK2, BSN, BST2, BTBD17, BTN2A2, BTN3A2, C11orf87, C14orf132, C1QA, C1QB, C1QC, C1QL3, C1QTNF4, C1R, C1RL, C1S, C1orf162, C1orf226, C2CD4C, C2orf80, C3, C3AR1, C4A, C4B, C5AR1, C7orf57, CA10, CA11, CA3, CABLES1, CABP1, CACNA1A, CACNA1B, CACNA1E, CACNA2D1, CACNA2D3, CACNG2, CACNG3, CACNG4, CACNG8, CADM2, CALCRL, CALD1, CALHM6, CALN1, CALU, CALY, CAMK1G, CAMK2A, CAMK2N2, CAMK4, CAMKV, CAMSAP3, CAPG, CAPN5, CARD16, CARMIL3, CASKIN1, CASP1, CASP6, CASQ1, CAV1, CAVIN1, CBLN1, CBLN2, CBR1, CCDC8, CCDC92B, CCK, CCL2, CCL5, CCN1, CCNB1, CCR1, CD14, CD163, CD24, CD248, CD300A, CD302, CD37, CD4, CD44, CD53, CD58, CD63, CD74, CD86, CD93, CD99, CDC20, CDCA8, CDH10, CDH13, CDH18, CDH22, CDHR1, CDK2, CDK5R1, CDK5R2, CDKN2C, CEBPA, CEBPD, CELF3, CELF4, CELF5, CELSR3, CEND1, CEP170B, CFAP144, CFAP276, CFI, CGREF1, CHD5, CHGA, CHGB, CHI3L1, CHI3L2, CHRM1, CHRM4, CHRNA4, CHRNB2, CHST1, CHST6, CIITA, CIMAP3, CKMT1B, CLCF1, CLEC7A, CLIC1, CLIC4, CLU, CLVS2, CMTM3, CMTM5, CNGA3, CNN3, CNNM1, CNRIP1, CNTFR, CNTN3, CNTNAP2, COL1A1, COL1A2, COL26A1, COL3A1, COL4A1, COL4A2, COL5A2, COL6A2, COL8A1, COL8A2, COL9A3, COLEC12, COPZ2, CORO6, COTL1, CP, CPE, CPLX1, CPLX2, CPM, CPNE5, CPQ, CPVL, CRB2, CREG2, CRHR1, CRISPLD1, CRTAC1, CRY2, CRYM, CRYZ, CSDC2, CSMD1, CSMD3, CSPG5, CTF1, CTHRC1, CTSC, CTSH, CTSS, CTSZ, CTTNBP2, CUX2, CXCL10, CXCR4, CXXC4, CYBA, CYBB, CYBRD1, CYP27A1, CYSTM1, CYTL1, DACH2, DCTD, DCX, DDIT4L, DDN, DDR2, DEAF1, DENND2A, DEPP1, DGCR6, DGKB, DIRAS2, DIRAS3, DISP3, DLG3, DLG4, DLGAP1, DLGAP3, DLL1, DLL3, DMRTA2, DNALI1, DNM1, DNM3, DOC2A, DOCK3, DOCK7, DOK4, DOK6, DPEP1, DPY19L1, DPYD, DPYSL4, DRAXIN, DRP2, DSCAM, DSCAML1, DUSP1, DUSP10, DUSP26, DUSP9, DYNLT5, ECE1, ECM2, ECRG4, EEF1A2, EEPD1, EFEMP1, EFEMP2, EGR1, EGR2, EHD2, EHD3, ELAVL2, ELAVL4, ELFN2, ELK3, ELMO1, EMILIN1, EMILIN2, EMILIN3, EMP1, EMP3, EN1, ENHO, ENO2, EPCIP, EPHB1, EPOP, ETNPPL, ETV1, EVA1C, EVI2B, EYA1, EYA2, F11R, F13A1, F2RL1, F3, FABP5, FAIM2, FAM110B, FAM114A1, FAM133A, FAM163B, FAM171A2, FAM181A, FAM20C, FAM222A, FAM81A, FAXC, FBLL1, FBLN1, FBLN5, FBP1, FBXL16, FBXO17, FBXO32, FBXO41, FCER1G, FCGBP, FCGR2A, FCGR3A, FCGRT, FCHSD2, FERMT1, FERMT3, FGF12, FGFBP3, FGFRL1, FGL2, FHDC1, FHL3, FILIP1L, FKBP10, FKBP5, FKBP9, FLNA, FLNC, FLRT1, FMOD, FN1, FNBP1L, FOS, FOSL1, FOXD1, FOXG1, FOXJ1, FPR1, FPR3, FRRS1L, FSD1, FSTL1, FSTL5, FTL, FUCA1, FUCA2, FUT9, FXYD5, FXYD6, FXYD7, FYB1, G0S2, GABBR1, GABBR2, GABRA1, GABRA3, GABRB2, GABRB3, GABRD, GABRG1, GABRG2, GAD1, GADD45A, GADD45B, GALM, GALNT13, GALNT16, GALNT9, GAREM2, GBP1, GBP2, GBP3, GDA, GDAP1, GDAP1L1, GDF15, GEM, GFAP, GFRA1, GIMAP2, GJA1, GLIPR1, GLIS3, GLMP, GLRA3, GLRB, GLUD1, GMPR, GNAL, GNG12, GNG4, GNG5, GNS, GOLGA7B, GOLGA8B, GPC4, GPM6A, GPNMB, GPR158, GPR162, GPR17, GPR173, GPR183, GPR27, GPR65, GPRIN1, GPSM3, GPX7, GPX8, GRIA1, GRIA2, GRIA3, GRIA4, GRID1, GRIK2, GRIN1, GRIN3A, GSDMD, GSN, GUCY1A1, H1-2, H2AC25, H2AC6, H2BC12, HAMP, HAPLN1, HAVCR2, HCLS1, HCST, HDAC1, HDAC4, HECW1, HERC5, HES4, HES5, HES6, HEY1, HFE, HIP1R, HK2, HLA-A, HLA-B, HLA-C, HLA-DMA, HLA-DMB, HLA-DOA, HLA-DPA1, HLA-DPB1, HLA-DQA1, HLA-DQA2, HLA-DQB1, HLA-DQB2, HLA-DRA, HLA-DRB1, HLA-DRB5, HLA-F, HLF, HMGCS1, HMOX1, HMX1, HOXA5, HOXC4, HOXD9, HPCA, HPCAL4, HPSE2, HR, HRH3, HSF4, HSPA12A, HSPA6, HSPB1, HSPB6, HSPG2, HTR1A, HTR2A, ICAM1, ICAM5, ID3, IDI1, IFI16, IFI6, IFITM10, IFITM3, IGF2, IGF2BP2, IGFBP2, IGFBP3, IGFBP5, IGFBP7, IGFN1, IGSF9B, IL13RA1, IL13RA2, IL18, INA, INPP5D, INSM2, INSYN1, IQGAP1, IQGAP2, IQSEC3, IRF7, ISG15, ITGA2, ITGA5, ITGB1, ITGB2, ITGB4, ITGB8, JAG1, JPH3, JPH4, JUN, JUNB, KANK2, KAT2A, KCNB1, KCNC1, KCNC2, KCNE5, KCNH3, KCNIP2, KCNIP3, KCNJ11, KCNJ3, KCNJ4, KCNJ9, KCNK3, KCNN1, KCNQ2, KCNQ5, KCNT1, KHDRBS2, KIAA0040, KIAA1549L, KIF1A, KIF21B, KIF26A, KIF2C, KIF3A, KIF3C, KIF4A, KIF5A, KIF5C, KLHDC8A, KLHL25, KLRC2, KLRC3, KLRC4, L1CAM, LAIR1, LAMB1, LAMB2, LAMC1, LAP3, LAPTM5, LASP1NB, LAT2, LATS2, LCNL1, LCP1, LEFTY2, LGALS1, LGALS3, LGALS3BP, LGALS9, LGR6, LHFPL2, LHFPL3, LHFPL4, LHFPL6, LHX5, LILRB4, LIMS2, LINGO1, LITAF, LMO3, LOXL2, LPAR6, LPCAT2, LPL, LRAT, LRATD2, LRIG1, LRRC20, LRRC25, LRRC4, LRRC4C, LRRC75B, LRRN1, LRRN4CL, LRRTM2, LRRTM3, LRRTM4, LRTM2, LSP1, LTBP1, LTF, LUM, LUZP2, LY6H, LY86, LY96, LYN, LYZ, MACROH2A2, MADD, MAGEE1, MAGEH1, MAL2, MAN1C1, MAOB, MAP2, MAP3K20, MAP3K7CL, MAPK8IP2, MAPT, MARVELD1, MAST1, MATCAP1, MATK, MATN2, MCAM, MCUB, MEGF11, MEOX2, MFAP4, MGAT3, MGAT5B, MGP, MLLT11, MMD2, MMP14, MMP2, MMP24, MN1, MOAP1, MOXD1, MPPED1, MRC2, MS4A4A, MS4A6A, MS4A7, MSN, MSR1, MST1, MT1E, MT1M, MT2A, MTMR11, MX1, MYBL2, MYD88, MYH7, MYL12A, MYO1F, MYO5A, MYOF, MYORG, MYT1, MYT1L, NAGA, NALF1, NAMPT, NAP1L2, NAP1L3, NAPB, NCAN, NDE1, NDRG2, NDRG4, NECAB2, NECTIN1, NEFL, NEFM, NEGR1, NEK6, NELL1, NEU4, NEURL1, NEUROD1, NEUROD6, NFATC2, NGB, NGFR, NIBAN1, NKAIN1, NKAIN3, NKAIN4, NKD1, NMI, NMNAT2, NNMT, NOG, NPC2, NPM2, NPNT, NPPA, NPTXR, NRGN, NRSN1, NRXN1, NRXN2, NSG1, NSG2, NTN4, NTNG2, NTSR2, NUSAP1, NXPH1, OAS1, OAS2, OLFM1, OLFML2B, OLFML3, OLIG1, OLIG2, OLR1, OMG, OPCML, OPHN1, OSMR, OTOS, OXTR, P3H2, PACSIN1, PADI2, PAK3, PAK5, PARP14, PARP9, PBXIP1, PCDH15, PCDH7, PCDHGC4, PCOLCE, PCSK1N, PCSK2, PDCD1LG2, PDE2A, PDGFA, PDGFRA, PDIA2, PDIA4, PDLIM1, PDLIM3, PDLIM4, PDPN, PDZD4, PEA15, PEG10, PGAP4, PGF, PHACTR1, PHYHIP, PHYHIPL, PI16, PIANP, PID1, PIPOX, PIRT, PKIA, PKIB, PLA2G5, PLAAT4, PLAT, PLAU, PLAUR, PLBD1, PLCB1, PLCE1, PLEK, PLEKHA4, PLIN3, PLOD1, PLOD2, PLP2, PLPPR1, PLPPR3, PLS3, PLSCR1, PMP22, PNCK, PNMA3, PNMA8B, PODXL2, POGLUT3, POSTN, PPCS, PPFIA3, PPIC, PPP2R2C, PPP3CB, PRDM8, PRDX6, PRKAR1B, PRKCB, PRKCE, PRKCG, PRLHR, PROS1, PRR36, PRRT1, PRRT2, PRSS35, PSD, PSMB8, PSMB9, PSRC1, PTAFR, PTGFRN, PTGS1, PTPN5, PTPRC, PTPRN, PTPRN2, PTPRT, PTTG1, PTX3, PVALB, PYGL, QNG1, RAB32, RAB33A, RAB34, RAB3A, RAB3C, RAB3IP, RAB6B, RAC2, RAMP3, RAP1GAP, RAP1GAP2, RAP2A, RAPGEF4, RAPGEFL1, RARRES2, RASGEF1C, RASL10A, RASSF2, RASSF8, RBFOX1, RBFOX3, RBP1, RCOR2, RDH10, REEP1, REPS2, REST, RGMB, RGR, RGS1, RGS11, RGS16, RGS4, RGS7, RGS7BP, RHBDL1, RHBDL3, RHOC, RIMS1, RIMS2, RIMS3, RIMS4, RIPPLY2, RIT2, RNASE2, RNASE6, RND1, RNF112, RNF135, ROBO1, RPH3A, RPRM, RPS6KA1, RTN1, RTN4R, RTN4RL2, RTP5, RUNDC3A, S100A10, S100A11, S100A2, S100A3, S100A4, S100A6, S100A9, S1PR3, SAMD9L, SAPCD2, SASH3, SATB1, SBK1, SCAMP5, SCD, SCD5, SCG3, SCGB1D2, SCIN, SCN1A, SCN2A, SCN2B, SCN3A, SCN3B, SCN8A, SCRT1, SCRT2, SDC4, SEC31B, SEC61G, SECTM1, SEL1L3, SELENON, SELL, SELPLG, SEMA4A, SEMA6B, SERPINA1, SERPINA5, SERPINB1, SERPINE1, SERPING1, SERPINH1, SERPINI1, SERTAD1, SERTAD3, SEZ6, SEZ6L, SEZ6L2, SFRP2, SFRP4, SGSM1, SH3GL2, SHANK1, SHANK2, SHANK3, SHC3, SHD, SHISA6, SHISA7, SHISAL1, SHKBP1, SIGLEC14, SKAP2, SLA, SLC11A1, SLC12A5, SLC15A3, SLC16A4, SLC17A7, SLC1A1, SLC1A2, SLC1A4, SLC1A5, SLC1A6, SLC22A6, SLC24A3, SLC25A27, SLC25A43, SLC25A48, SLC2A10, SLC2A13, SLC39A1, SLC43A3, SLC47A2, SLC4A10, SLC4A2, SLC60A1, SLC6A1, SLC6A17, SLC6A7, SLC7A14, SLC7A7, SLC8A2, SLC8A3, SLIT1, SLITRK1, SLN, SMC4, SMIM10L2B, SMIM18, SMIM3, SMIM43, SMIM45, SMOC1, SMPD3, SNAP25, SNAP91, SNCB, SNCG, SNTG1, SNX22, SNX32, SOCS2, SOCS3, SOD2, SOD3, SOX4, SOX8, SOX9, SP100, SPATA6, SPATS2L, SPHKAP, SPI1, SPOCD1, SPP1, SPRN, SPRY1, SPRY2, SPRY4, SPTBN2, SQOR, SRPX2, SRRM3, SRRM4, SST, SSTR1, SSTR2, ST6GAL2, ST8SIA3, STAC, STAT1, STAT5A, STEAP3, STK40, STMN2, STUM, STX1A, STX1B, STXBP1, SULF1, SULF2, SULT4A1, SUSD4, SUSD5, SV2B, SVOP, SWAP70, SYDE1, SYK, SYN1, SYN2, SYNGR1, SYNGR3, SYNM, SYNPR, SYP, SYT1, SYT13, SYT16, SYT4, SYT5, SYT7, TAFA1, TAFA2, TAGLN2, TAGLN3, TBC1D10A, TBKBP1, TBXAS1, TCEAL2, TCIM, TEAD2, TEAD4, TEF, TEKT1, TENT5A, TESPA1, TEX26, TFCP2L1, TGFB2, TGFBI, TGFBR2, TGIF1, THEMIS2, THY1, TIMP1, TLCD3B, TLR2, TM4SF1, TMBIM1, TMCO4, TMEFF2, TMEM100, TMEM106C, TMEM119, TMEM121, TMEM121B, TMEM130, TMEM132B, TMEM132D, TMEM151B, TMEM176A, TMEM176B, TMEM179, TMEM196, TMEM255A, TMEM271, TMEM35A, TMEM63C, TMIGD3, TMSB4X, TMT1B, TNC, TNFAIP6, TNFRSF11B, TNFRSF12A, TNFRSF19, TNFRSF1A, TNFRSF1B, TNK2, TNNT1, TNR, TOP2A, TOX, TOX3, TPPP3, TPX2, TREM2, TRIM22, TRIM56, TRIM67, TRIP10, TRIP6, TSPO, TSPOAP1, TSPYL2, TSTD1, TTC3, TTC9B, TUB, TUBA1C, TUBB4A, TUBB6, TWSG1, TYMP, TYROBP, UBE2C, UBE2QL1, UCP2, UGT8, UNC13A, UNC5A, UNC79, UNC80, UNC93B1, USH1C, USP43, VAMP5, VAMP8, VASN, VAV3, VAX2, VCAM1, VEPH1, VIM, VIPR2, VSIG4, VSNL1, VSTM2A, VSTM2B, VSTM2L, VWA1, VWA5B2, VWF, WASF1, WASF2, WDR38, WDR86, WEE1, WLS, WNT7B, WSCD2, WWTR1, XKR7, XKR8, YAP1, YBX3, YJEFN3, YPEL4, ZDHHC12, ZDHHC22, ZFP36, ZFP36L2, ZFR2, ZNF217, ZNF25
